Paper: PMC11111752
Source: Rummagene, which extracts columns of genes from supplementary tables. Genes are given as human symbols even where the study used another organism, and not in the table's order.

Column: 41467_2024_48769_MOESM1_ESM.pdf-13-C10
Genes (10): C7 BBS9 C4A C9 C2 C3 C6 C5 PLAC8 SUPT20H
